Paper: PMC8131688
Source: Rummagene, which extracts columns of genes from supplementary tables. Genes are given as human symbols even where the study used another organism, and not in the table's order.

Column: 41598_2021_Article_89966.nxml--Plasma_protein
Caption: proteins were identified as corresponding to top leading edge genes modulated by tesamorelin (Fig. **1**)  Overlap of plasma proteins studied with top leading edge genes within differentially modulated gene setsCASP8CCL20CRTAMCSF1CXCL12NCR1TGFB1TNFRSF21VEGFA
Genes (9): TGFB1, CASP8, TNFRSF21, CRTAM, CXCL12, VEGFA, CCL20, CSF1, NCR1
